Paper: PMC8047479 (part 3 of 3)
Source: Rummagene, which extracts columns of genes from supplementary tables. Genes are given as human symbols even where the study used another organism, and not in the table's order.

Column: Table_1.xlsx-Sheet4-Unnamed_172
Caption: sets related to mitochondria and 1571 unique genes were ultimately screened as Mito-RGs ( **Supplementary Table 1**)  Click here for additional data file
Genes (6): SLC25A19 CYP11B2 ANKZF1 TAMM41 HMGCS2 SPART

Column: Table_1.xlsx-Sheet4-Unnamed_173
Caption: sets related to mitochondria and 1571 unique genes were ultimately screened as Mito-RGs ( **Supplementary Table 1**)  Click here for additional data file
Genes (6): BCS1L MRPS18A GLYCTK NUDT2 GRAMD4 CYP24A1

Column: Table_1.xlsx-Sheet4-Unnamed_174
Caption: sets related to mitochondria and 1571 unique genes were ultimately screened as Mito-RGs ( **Supplementary Table 1**)  Click here for additional data file
Genes (6): MMAB MRPS10 SPATA18 LPIN1 BDH1 CYP27A1

Column: Table_1.xlsx-Sheet4-Unnamed_175
Caption: sets related to mitochondria and 1571 unique genes were ultimately screened as Mito-RGs ( **Supplementary Table 1**)  Click here for additional data file
Genes (6): ACADL CYP27B1 COX4I1 SCO1 FOXRED1 PMPCA

Column: Table_1.xlsx-Sheet4-Unnamed_176
Caption: sets related to mitochondria and 1571 unique genes were ultimately screened as Mito-RGs ( **Supplementary Table 1**)  Click here for additional data file
Genes (6): ALDH1L2 BID COX5B ACSL6 MFN1 HSPA9

Column: Table_1.xlsx-Sheet4-Unnamed_177
Caption: sets related to mitochondria and 1571 unique genes were ultimately screened as Mito-RGs ( **Supplementary Table 1**)  Click here for additional data file
Genes (6): SIRT5 SLC9B2 DNAJC11 DAO HSPD1 SDHA

Column: Table_1.xlsx-Sheet4-Unnamed_178
Caption: sets related to mitochondria and 1571 unique genes were ultimately screened as Mito-RGs ( **Supplementary Table 1**)  Click here for additional data file
Genes (6): SDHB HSPE1 SIRT4 AGK NAGS PPARGC1B

Column: Table_1.xlsx-Sheet4-Unnamed_179
Caption: sets related to mitochondria and 1571 unique genes were ultimately screened as Mito-RGs ( **Supplementary Table 1**)  Click here for additional data file
Genes (6): SLC44A1 NADK2 NDUFA12 DBT DUSP21 MRPL58

Column: Table_1.xlsx-Sheet4-Unnamed_180
Caption: sets related to mitochondria and 1571 unique genes were ultimately screened as Mito-RGs ( **Supplementary Table 1**)  Click here for additional data file
Genes (6): COXFA4L2 COX6A1 ECI1 SDHC ASPNAT ABCB10

Column: Table_1.xlsx-Sheet4-Unnamed_181
Caption: sets related to mitochondria and 1571 unique genes were ultimately screened as Mito-RGs ( **Supplementary Table 1**)  Click here for additional data file
Genes (6): ACADM GCAT DDX3X SDHD COX6A2 MCCC1

Column: Table_1.xlsx-Sheet4-Unnamed_182
Caption: sets related to mitochondria and 1571 unique genes were ultimately screened as Mito-RGs ( **Supplementary Table 1**)  Click here for additional data file
Genes (6): MRPS22 DECR1 NNT COX6B1 ACSM4 MCUR1

Column: Table_1.xlsx-Sheet4-Unnamed_183
Caption: sets related to mitochondria and 1571 unique genes were ultimately screened as Mito-RGs ( **Supplementary Table 1**)  Click here for additional data file
Genes (6): ATPSCKMT STMP1 FPGS WDR93 IDH2 MMAA

Column: Table_1.xlsx-Sheet4-Unnamed_184
Caption: sets related to mitochondria and 1571 unique genes were ultimately screened as Mito-RGs ( **Supplementary Table 1**)  Click here for additional data file
Genes (6): IDH3A TIMM8A GRPEL2 PINK1 TOMM22 ARL2BP

Column: Table_1.xlsx-Sheet4-Unnamed_185
Caption: sets related to mitochondria and 1571 unique genes were ultimately screened as Mito-RGs ( **Supplementary Table 1**)  Click here for additional data file
Genes (6): COX7B2 PPP1R15A FUNDC2 MRPL47 COX6C IDH3B

Column: Table_1.xlsx-Sheet4-Unnamed_186
Caption: sets related to mitochondria and 1571 unique genes were ultimately screened as Mito-RGs ( **Supplementary Table 1**)  Click here for additional data file
Genes (6): DGUOK PISD COX7A1 BAX IDH3G SNCA

Column: Table_1.xlsx-Sheet4-Unnamed_187
Caption: sets related to mitochondria and 1571 unique genes were ultimately screened as Mito-RGs ( **Supplementary Table 1**)  Click here for additional data file
Genes (6): BCKDHA FKBP8 ACSM2B COX7A2 BNIP3 DHODH

Column: Table_1.xlsx-Sheet4-Unnamed_188
Caption: sets related to mitochondria and 1571 unique genes were ultimately screened as Mito-RGs ( **Supplementary Table 1**)  Click here for additional data file
Genes (5): NMNAT3 SOX10 BCL2L13 CYB5R3 BCKDHB

Column: Table_1.xlsx-Sheet4-Unnamed_189
Caption: sets related to mitochondria and 1571 unique genes were ultimately screened as Mito-RGs ( **Supplementary Table 1**)  Click here for additional data file
Genes (6): MRPS35 ACADS DLAT SPG7 COX7B MTCH1

Column: Table_1.xlsx-Sheet4-Unnamed_190
Caption: sets related to mitochondria and 1571 unique genes were ultimately screened as Mito-RGs ( **Supplementary Table 1**)  Click here for additional data file
Genes (6): COX7C MTCH2 DLD MRPL23 ACADSB STAR

Column: Table_1.xlsx-Sheet4-Unnamed_191
Caption: sets related to mitochondria and 1571 unique genes were ultimately screened as Mito-RGs ( **Supplementary Table 1**)  Click here for additional data file
Genes (6): COX8A BCS1L SURF1 AFG1L ACADVL DLST

Column: Table_1.xlsx-Sheet4-Unnamed_192
Caption: sets related to mitochondria and 1571 unique genes were ultimately screened as Mito-RGs ( **Supplementary Table 1**)  Click here for additional data file
Genes (6): SARDH IVD MTOR SDHAF4 MRPL12 UQCRB

Column: Table_1.xlsx-Sheet4-Unnamed_193
Caption: sets related to mitochondria and 1571 unique genes were ultimately screened as Mito-RGs ( **Supplementary Table 1**)  Click here for additional data file
Genes (6): DMPK MRPS12 GSTK1 COX10 UQCRC1 SLC25A30

Column: Table_1.xlsx-Sheet4-Unnamed_194
Caption: sets related to mitochondria and 1571 unique genes were ultimately screened as Mito-RGs ( **Supplementary Table 1**)  Click here for additional data file
Genes (6): DNA2 IFI6 UQCRC2 MRPL17 KARS1 COX11

Column: Table_1.xlsx-Sheet4-Unnamed_195
Caption: sets related to mitochondria and 1571 unique genes were ultimately screened as Mito-RGs ( **Supplementary Table 1**)  Click here for additional data file
Genes (6): UQCRFS1 ABAT NDUFS7 COX15 RNF144B SDHA

Column: Table_1.xlsx-Sheet4-Unnamed_196
Caption: sets related to mitochondria and 1571 unique genes were ultimately screened as Mito-RGs ( **Supplementary Table 1**)  Click here for additional data file
Genes (6): DTYMK ACAT1 NSUN3 CPOX UQCRH SAMM50

Column: Table_1.xlsx-Sheet4-Unnamed_197
Caption: sets related to mitochondria and 1571 unique genes were ultimately screened as Mito-RGs ( **Supplementary Table 1**)  Click here for additional data file
Genes (6): UQCC3 AGXT CPS1 MPC2 ARG2 SDHB

Column: Table_1.xlsx-Sheet4-Unnamed_198
Caption: sets related to mitochondria and 1571 unique genes were ultimately screened as Mito-RGs ( **Supplementary Table 1**)  Click here for additional data file
Genes (6): ECHS1 NSUN4 NDUFAF5 SDHC LETMD1 CPT1A

Column: Table_1.xlsx-Sheet4-Unnamed_199
Caption: sets related to mitochondria and 1571 unique genes were ultimately screened as Mito-RGs ( **Supplementary Table 1**)  Click here for additional data file
Genes (6): CPT1B PGAM5 NDUFAF3 LIPT2 APOO SDHD

Column: Table_1.xlsx-Sheet4-Unnamed_200
Caption: sets related to mitochondria and 1571 unique genes were ultimately screened as Mito-RGs ( **Supplementary Table 1**)  Click here for additional data file
Genes (6): HIGD2A CPT2 MUL1 MRPS14 ARL2 HIGD1A

Column: Table_1.xlsx-Sheet4-Unnamed_201
Caption: sets related to mitochondria and 1571 unique genes were ultimately screened as Mito-RGs ( **Supplementary Table 1**)  Click here for additional data file
Genes (6): IMMP1L MCCC2 REXO2 NDUFAF6 MDH2 COQ8B

Column: Table_1.xlsx-Sheet4-Unnamed_202
Caption: sets related to mitochondria and 1571 unique genes were ultimately screened as Mito-RGs ( **Supplementary Table 1**)  Click here for additional data file
Genes (6): MRPL14 LDHD RAB11FIP5 TMEM71 ME2 L2HGDH

Column: Table_1.xlsx-Sheet4-Unnamed_203
Caption: sets related to mitochondria and 1571 unique genes were ultimately screened as Mito-RGs ( **Supplementary Table 1**)  Click here for additional data file
Genes (6): ACSF3 MIPEP SLC8B1 MRPS26 ADHFE1 MTG2

Column: Table_1.xlsx-Sheet4-Unnamed_204
Caption: sets related to mitochondria and 1571 unique genes were ultimately screened as Mito-RGs ( **Supplementary Table 1**)  Click here for additional data file
Genes (6): GRPEL1 IBA57 MRPS24 LETM2 ATXN3 FBXL4

Column: Table_1.xlsx-Sheet4-Unnamed_205
Caption: sets related to mitochondria and 1571 unique genes were ultimately screened as Mito-RGs ( **Supplementary Table 1**)  Click here for additional data file
Genes (6): DHFR2 GATM MRPS15 ALDH6A1 NACC2 TMEM177

Column: Table_1.xlsx-Sheet4-Unnamed_206
Caption: sets related to mitochondria and 1571 unique genes were ultimately screened as Mito-RGs ( **Supplementary Table 1**)  Click here for additional data file
Genes (6): PLD6 CRAT IMMP2L MPG MRPS11 ERAL1

Column: Table_1.xlsx-Sheet4-Unnamed_207
Caption: sets related to mitochondria and 1571 unique genes were ultimately screened as Mito-RGs ( **Supplementary Table 1**)  Click here for additional data file
Genes (6): PDE12 TOMM40L MPST CREB1 MRPS9 NIPSNAP2

Column: Table_1.xlsx-Sheet4-Unnamed_208
Caption: sets related to mitochondria and 1571 unique genes were ultimately screened as Mito-RGs ( **Supplementary Table 1**)  Click here for additional data file
Genes (6): MRPS6 ATF2 BLOC1S1 NOA1 PRIMPOL MTHFD2L

Column: Table_1.xlsx-Sheet4-Unnamed_209
Caption: sets related to mitochondria and 1571 unique genes were ultimately screened as Mito-RGs ( **Supplementary Table 1**)  Click here for additional data file
Genes (6): AKR1B15 TIMM10B MRPS5 COQ5 APOOL ENDOG

Column: Table_1.xlsx-Sheet4-Unnamed_210
Caption: sets related to mitochondria and 1571 unique genes were ultimately screened as Mito-RGs ( **Supplementary Table 1**)  Click here for additional data file
Genes (6): CHCHD6 NUDT1 TIMM13 FUNDC1 SLC25A43 MRPL41

Column: Table_1.xlsx-Sheet4-Unnamed_211
Caption: sets related to mitochondria and 1571 unique genes were ultimately screened as Mito-RGs ( **Supplementary Table 1**)  Click here for additional data file
Genes (6): MMUT MRPL40 TIMM10 ASB9 AK2 COXFA4L3

Column: Table_1.xlsx-Sheet4-Unnamed_212
Caption: sets related to mitochondria and 1571 unique genes were ultimately screened as Mito-RGs ( **Supplementary Table 1**)  Click here for additional data file
Genes (6): CRY1 TIMM9 NDUFA7 MRPL38 COX4I2 EPHA4

Column: Table_1.xlsx-Sheet4-Unnamed_213
Caption: sets related to mitochondria and 1571 unique genes were ultimately screened as Mito-RGs ( **Supplementary Table 1**)  Click here for additional data file
Genes (6): AK4 TIMM8B NDUFA9 MRPL36 BRI3BP MGARP

Column: Table_1.xlsx-Sheet4-Unnamed_214
Caption: sets related to mitochondria and 1571 unique genes were ultimately screened as Mito-RGs ( **Supplementary Table 1**)  Click here for additional data file
Genes (6): MRPL34 MRPL46 ATP5MK MTLN NDUFA10 ROMO1

Column: Table_1.xlsx-Sheet4-Unnamed_215
Caption: sets related to mitochondria and 1571 unique genes were ultimately screened as Mito-RGs ( **Supplementary Table 1**)  Click here for additional data file
Genes (6): TMEM11 MRPL32 PABPC5 ATP5MGL NDUFAB1 ERBB4

Column: Table_1.xlsx-Sheet4-Unnamed_216
Caption: sets related to mitochondria and 1571 unique genes were ultimately screened as Mito-RGs ( **Supplementary Table 1**)  Click here for additional data file
Genes (6): RHOT2 MRPL11 GFER ETFA CRYAB NDUFB8

Column: Table_1.xlsx-Sheet4-Unnamed_217
Caption: sets related to mitochondria and 1571 unique genes were ultimately screened as Mito-RGs ( **Supplementary Table 1**)  Click here for additional data file
Genes (6): GHITM PARP1 MRPL9 NDUFS1 MCU ETFB

Column: Table_1.xlsx-Sheet4-Unnamed_218
Caption: sets related to mitochondria and 1571 unique genes were ultimately screened as Mito-RGs ( **Supplementary Table 1**)  Click here for additional data file
Genes (6): NDUFS2 TIMM29 UQCRQ ALAS1 PINK1 CRYM

Column: Table_1.xlsx-Sheet4-Unnamed_219
Caption: sets related to mitochondria and 1571 unique genes were ultimately screened as Mito-RGs ( **Supplementary Table 1**)  Click here for additional data file
Genes (6): GK ETFDH ACSM6 NDUFS3 DMAC1 MRPL44

Column: Table_1.xlsx-Sheet4-Unnamed_220
Caption: sets related to mitochondria and 1571 unique genes were ultimately screened as Mito-RGs ( **Supplementary Table 1**)  Click here for additional data file
Genes (6): ATP23 MRPS34 ALAS2 DMAC2L NDUFS8 TRUB1

Column: Table_1.xlsx-Sheet4-Unnamed_221
Caption: sets related to mitochondria and 1571 unique genes were ultimately screened as Mito-RGs ( **Supplementary Table 1**)  Click here for additional data file
Genes (6): NME4 CS ABCD1 GK2 SNCA COX7A2L

Column: Table_1.xlsx-Sheet4-Unnamed_222
Caption: sets related to mitochondria and 1571 unique genes were ultimately screened as Mito-RGs ( **Supplementary Table 1**)  Click here for additional data file
Genes (6): PRELID1 SMDT1 OAT MAPK14 ALDH2 SPG7

Column: Table_1.xlsx-Sheet4-Unnamed_223
Caption: sets related to mitochondria and 1571 unique genes were ultimately screened as Mito-RGs ( **Supplementary Table 1**)  Click here for additional data file
Genes (6): COQ2 SUPV3L1 TIMM50 ACSL1 OGDH ETFRF1

Column: Table_1.xlsx-Sheet4-Unnamed_224
Caption: sets related to mitochondria and 1571 unique genes were ultimately screened as Mito-RGs ( **Supplementary Table 1**)  Click here for additional data file
Genes (6): ACSL3 SLC25A10 HTRA2 UQCRB ATP5F1A COX5A

Column: Table_1.xlsx-Sheet4-Unnamed_225
Caption: sets related to mitochondria and 1571 unique genes were ultimately screened as Mito-RGs ( **Supplementary Table 1**)  Click here for additional data file
Genes (6): SFXN1 SLC25A52 UQCRC1 ACO2 GOT2 ACSL4

Column: Table_1.xlsx-Sheet4-Unnamed_226
Caption: sets related to mitochondria and 1571 unique genes were ultimately screened as Mito-RGs ( **Supplementary Table 1**)  Click here for additional data file
Genes (6): TICAM1 GPD2 OTC UQCRC2 ALDH1B1 ATP5MF

Column: Table_1.xlsx-Sheet4-Unnamed_227
Caption: sets related to mitochondria and 1571 unique genes were ultimately screened as Mito-RGs ( **Supplementary Table 1**)  Click here for additional data file
Genes (6): UQCRFS1 CREB3L4 ALDH7A1 SLC25A45 MRPL21 ATP5MJ

Column: Table_1.xlsx-Sheet4-Unnamed_228
Caption: sets related to mitochondria and 1571 unique genes were ultimately screened as Mito-RGs ( **Supplementary Table 1**)  Click here for additional data file
Genes (6): UQCRH AIFM3 OXA1L SLC25A47 TOMM20 SPATA19

Column: Table_1.xlsx-Sheet4-Unnamed_229
Caption: sets related to mitochondria and 1571 unique genes were ultimately screened as Mito-RGs ( **Supplementary Table 1**)  Click here for additional data file
Genes (6): OXCT1 HSCB SLC25A41 MRPL49 TOMM70 ABCB7

Column: Table_1.xlsx-Sheet4-Unnamed_230
Caption: sets related to mitochondria and 1571 unique genes were ultimately screened as Mito-RGs ( **Supplementary Table 1**)  Click here for additional data file
Genes (6): MFN2 ATP5F1B SLC25A42 MICU2 DUSP18 VDAC1

Column: Table_1.xlsx-Sheet4-Unnamed_231
Caption: sets related to mitochondria and 1571 unique genes were ultimately screened as Mito-RGs ( **Supplementary Table 1**)  Click here for additional data file
Genes (6): GPAT2 AK3 SCO2 DAP3 FDX1 SLC25A34

Column: Table_1.xlsx-Sheet4-Unnamed_232
Caption: sets related to mitochondria and 1571 unique genes were ultimately screened as Mito-RGs ( **Supplementary Table 1**)  Click here for additional data file
Genes (5): ATP5F1C MRPL57 GPER1 CMC1 FDXR

Column: Table_1.xlsx-Sheet4-Unnamed_233
Caption: sets related to mitochondria and 1571 unique genes were ultimately screened as Mito-RGs ( **Supplementary Table 1**)  Click here for additional data file
Genes (5): FECH CYB5A UQCC3 COX18 PC

Column: Table_1.xlsx-Sheet4-Unnamed_234
Caption: sets related to mitochondria and 1571 unique genes were ultimately screened as Mito-RGs ( **Supplementary Table 1**)  Click here for additional data file
Genes (5): APOO FGR PPM1K MICU3 PCCA

Column: Table_1.xlsx-Sheet4-Unnamed_235
Caption: sets related to mitochondria and 1571 unique genes were ultimately screened as Mito-RGs ( **Supplementary Table 1**)  Click here for additional data file
Genes (5): SLC25A48 FH MRPS28 PCCB MRPL24

Column: Table_1.xlsx-Sheet4-Unnamed_236
Caption: sets related to mitochondria and 1571 unique genes were ultimately screened as Mito-RGs ( **Supplementary Table 1**)  Click here for additional data file
Genes (5): MRPS16 GRPEL1 COA3 FASTKD2 CYC1

Column: Table_1.xlsx-Sheet4-Unnamed_237
Caption: sets related to mitochondria and 1571 unique genes were ultimately screened as Mito-RGs ( **Supplementary Table 1**)  Click here for additional data file
Genes (5): MRPS18B MLXIP IMMP2L PRELID2 GLRX2

Column: Table_1.xlsx-Sheet4-Unnamed_238
Caption: sets related to mitochondria and 1571 unique genes were ultimately screened as Mito-RGs ( **Supplementary Table 1**)  Click here for additional data file
Genes (5): ACAD9 TOMM40L TRAK1 CYP1A1 MRPS18C

Column: Table_1.xlsx-Sheet4-Unnamed_239
Caption: sets related to mitochondria and 1571 unique genes were ultimately screened as Mito-RGs ( **Supplementary Table 1**)  Click here for additional data file
Genes (5): CYP1B1 MRPL42 PAM16 CHCHD6 DHX30

Column: Table_1.xlsx-Sheet4-Unnamed_240
Caption: sets related to mitochondria and 1571 unique genes were ultimately screened as Mito-RGs ( **Supplementary Table 1**)  Click here for additional data file
Genes (5): MRPL45 PCK2 FMC1 TMEM14A FOXO3

Column: Table_1.xlsx-Sheet4-Unnamed_241
Caption: sets related to mitochondria and 1571 unique genes were ultimately screened as Mito-RGs ( **Supplementary Table 1**)  Click here for additional data file
Genes (5): SARM1 FLVCR1 YARS2 COXFA4L3 GIMAP8

Column: Table_1.xlsx-Sheet4-Unnamed_242
Caption: sets related to mitochondria and 1571 unique genes were ultimately screened as Mito-RGs ( **Supplementary Table 1**)  Click here for additional data file
Genes (5): MRPS27 MRPL43 MRPL13 MRPL2 CYP2D7

Column: Table_1.xlsx-Sheet4-Unnamed_243
Caption: sets related to mitochondria and 1571 unique genes were ultimately screened as Mito-RGs ( **Supplementary Table 1**)  Click here for additional data file
Genes (5): MRPL4 CYP2D6 SPART MRPL18 COX4I2

Column: Table_1.xlsx-Sheet4-Unnamed_244
Caption: sets related to mitochondria and 1571 unique genes were ultimately screened as Mito-RGs ( **Supplementary Table 1**)  Click here for additional data file
Genes (5): GRAMD4 CYP2E1 NDUFAF4 MRPS7 MPV17L2

Column: Table_1.xlsx-Sheet4-Unnamed_245
Caption: sets related to mitochondria and 1571 unique genes were ultimately screened as Mito-RGs ( **Supplementary Table 1**)  Click here for additional data file
Genes (5): TMEM65 LPIN1 MRPL15 ATP5MK TRNT1

Column: Table_1.xlsx-Sheet4-Unnamed_247
Caption: sets related to mitochondria and 1571 unique genes were ultimately screened as Mito-RGs ( **Supplementary Table 1**)  Click here for additional data file
Genes (5): ACSL6 TFB1M CYP11A1 MRPL22 SUCLG2

Column: Table_1.xlsx-Sheet4-Unnamed_248
Caption: sets related to mitochondria and 1571 unique genes were ultimately screened as Mito-RGs ( **Supplementary Table 1**)  Click here for additional data file
Genes (5): CYP11B1 LACTB2 SLC25A4 LARS2 MCU

Column: Table_1.xlsx-Sheet4-Unnamed_249
Caption: sets related to mitochondria and 1571 unique genes were ultimately screened as Mito-RGs ( **Supplementary Table 1**)  Click here for additional data file
Genes (5): DNAJC15 TIMM29 SIRT5 MRPS2 CYP11B2

Column: Table_1.xlsx-Sheet4-Unnamed_250
Caption: sets related to mitochondria and 1571 unique genes were ultimately screened as Mito-RGs ( **Supplementary Table 1**)  Click here for additional data file
Genes (5): CYP24A1 DMAC1 SLC25A5 SIRT4 AADAT

Column: Table_1.xlsx-Sheet4-Unnamed_251
Caption: sets related to mitochondria and 1571 unique genes were ultimately screened as Mito-RGs ( **Supplementary Table 1**)  Click here for additional data file
Genes (5): ACP6 SIRT3 MTRFR CYP27A1 SLC25A6

Column: Table_1.xlsx-Sheet4-Unnamed_252
Caption: sets related to mitochondria and 1571 unique genes were ultimately screened as Mito-RGs ( **Supplementary Table 1**)  Click here for additional data file
Genes (5): SMDT1 UQCR10 CYP27B1 GLRX5 MLYCD

Column: Table_1.xlsx-Sheet4-Unnamed_253
Caption: sets related to mitochondria and 1571 unique genes were ultimately screened as Mito-RGs ( **Supplementary Table 1**)  Click here for additional data file
Genes (5): UBIAD1 MTG1 ALDH1L2 MRPL37 TDRD7

Column: Table_1.xlsx-Sheet4-Unnamed_254
Caption: sets related to mitochondria and 1571 unique genes were ultimately screened as Mito-RGs ( **Supplementary Table 1**)  Click here for additional data file
Genes (5): HARS2 KGD4 PPTC7 TIMM22 MRPL51

Column: Table_1.xlsx-Sheet4-Unnamed_255
Caption: sets related to mitochondria and 1571 unique genes were ultimately screened as Mito-RGs ( **Supplementary Table 1**)  Click here for additional data file
Genes (5): TIMM50 SLC25A24 DAO SLC44A1 MRPL30

Column: Table_1.xlsx-Sheet4-Unnamed_256
Caption: sets related to mitochondria and 1571 unique genes were ultimately screened as Mito-RGs ( **Supplementary Table 1**)  Click here for additional data file
Genes (5): NAGS COX5A ABCB10 ANXA1 MRPL27

Column: Table_1.xlsx-Sheet4-Unnamed_257
Caption: sets related to mitochondria and 1571 unique genes were ultimately screened as Mito-RGs ( **Supplementary Table 1**)  Click here for additional data file
Genes (5): DBT ATP5F1D GCAT PMPCB HADHA

Column: Table_1.xlsx-Sheet4-Unnamed_258
Caption: sets related to mitochondria and 1571 unique genes were ultimately screened as Mito-RGs ( **Supplementary Table 1**)  Click here for additional data file
Genes (5): ETHE1 HADHB MRPL35 ATP5MF ECI1

Column: Table_1.xlsx-Sheet4-Unnamed_259
Caption: sets related to mitochondria and 1571 unique genes were ultimately screened as Mito-RGs ( **Supplementary Table 1**)  Click here for additional data file
Genes (5): MRPS17 MRPL33 DDX1 HCCS ISCU

Column: Table_1.xlsx-Sheet4-Unnamed_260
Caption: sets related to mitochondria and 1571 unique genes were ultimately screened as Mito-RGs ( **Supplementary Table 1**)  Click here for additional data file
Genes (5): DDX3X STOML2 NNT PDE2A ATP5MJ

Column: Table_1.xlsx-Sheet4-Unnamed_261
Caption: sets related to mitochondria and 1571 unique genes were ultimately screened as Mito-RGs ( **Supplementary Table 1**)  Click here for additional data file
Genes (5): ATP5F1E DDX6 PRORP HK1 FPGS

Column: Table_1.xlsx-Sheet4-Unnamed_262
Caption: sets related to mitochondria and 1571 unique genes were ultimately screened as Mito-RGs ( **Supplementary Table 1**)  Click here for additional data file
Genes (5): MRPL19 AFG2A HK2 ATP5PB ARL2BP

Column: Table_1.xlsx-Sheet4-Unnamed_263
Caption: sets related to mitochondria and 1571 unique genes were ultimately screened as Mito-RGs ( **Supplementary Table 1**)  Click here for additional data file
Genes (5): PDSS1 TOMM20 DECR1 PDHA1 ACACB

Column: Table_1.xlsx-Sheet4-Unnamed_264
Caption: sets related to mitochondria and 1571 unique genes were ultimately screened as Mito-RGs ( **Supplementary Table 1**)  Click here for additional data file
Genes (5): HSD3B1 TOMM70 ACOT9 MMAA LIPT1
